Source: Rummagene, which extracts columns of genes from supplementary tables. Genes are given as human symbols even where the study used another organism, and not in the table's order.

Genes (13): CALCA, CCL2, CCL5, CSF2, CSF3, IL10, IL13, IL17A, IL2, IL3, IL4, IL5, IL6
Column: mSphere.00665-19-st003.docx-0-Cytokine_pg_ml

Genes (12): CALCA, CCL2, CCL5, CSF3, IL10, IL13, IL17A, IL2, IL3, IL4, IL5, IL6
Column: mSphere.00665-19-st002.docx-0-Cytokine_pg_ml

Paper: PMC6796978
